Gene lists read by software from the paper's tables and supplementary files (Rummagene). Names were converted to human gene symbols, whatever the organism studied; row order is not kept.

Genes (5): ALOX15B ALOX12 ALOX12B ALOX15 ALOX5
Column: main.nxml--ALOX_isoform
Caption: in 1988 [39]. In the 1000 Genome database 94 non-synonymous coding variations are described (**Table 1**)  Non-synonymous coding variations in six human lipoxygenase genes published in the 1000 Genome database (www.1000genomes.org)SNPs (Frequency>1%)ALOX15ALOX5ALOX12ALOX15BALOX12BALOXe3total

Genes (6): ALOX12B ALOX5 ALOX12 ALOX15B ALOX15 ALOXE3
Column: mmc1.docx-0-ALOX_isoform
Caption: Supplementary Material

Paper: PMC3840004
